Paper: PMC6934682
Source: Rummagene, which extracts columns of genes from supplementary tables. Genes are given as human symbols even where the study used another organism, and not in the table's order.

Column: 41598_2019_56739_MOESM4_ESM.xlsx-induced_by_HDS-Supplementary_table_S3
Caption: 10 GO terms related to biological processes were enriched (Fig. 3A and Supplementary Table **S3**)  SupplementaryInformation 4
Genes (98): ACTR5, ANKRD22, ANXA1, BASP1, CDC6, CHRM3, CINP, CLSPN, CTPS1, CUTC, CYP1A1, CYP1B1, DCBLD2, DDIAS, DHRS9, DPH2, DSCC1, DTL, E2F1, E2F7, EMP1, FAM111B, FANCE, FBXL5, FDXACB1, FGFBP1, FGFR1OP2, FOSB, FOSL1, GEMIN5, GINS2, GPAT3, GPATCH4, GRWD1, HMOX2, IGFL4, KIR3DL2, LYAR, MANSC4, MARS2, MCM10, METTL1, MPV17L2, NAV3, NOC3L, NOCT, NOL6, NOL9, NOLC1, NOP16, NUFIP1, ODC1, OR10Z1, OR4S2, OR6B2, OTUB2, PAK1IP1, PCP4, PCSK1, PID1, PIGW, PLEC, PNO1, POLR1B, POLR1F, POLR3G, PPRC1, PRMT6, PUM3, RAB27B, RBPMS2, REG4, RPS2, RRP12, RRP15, RRP9, SACS, SCGN, SELP, SHC4, SIT1, SLBP, SLC25A16, SRFBP1, STRIP2, TDO2, TEX30, TIPIN, TMEM217, TNC, TOMM40, TSR1, TTPAL, TYW1B, URB2, UTP15, UTP20, ZNF180

Column: 41598_2019_56739_MOESM4_ESM.xlsx-induced_by_disruption-Unnamed_0
Caption: 10 GO terms related to biological processes were enriched (Fig. 3A and Supplementary Table **S3**)  SupplementaryInformation 4
Genes (214): AANAT, ABL2, ACKR5, ADARB2, ADRB2, ADSS1, AGPAT4, AKAP12, AMHR2, ANXA1, AOX1, ARC, ARL13B, ARL14, ASB2, ATP6V0A4, ATXN3L, B3GALT5, BACH1, BAIAP2, BAX, BICC1, BTC, BTN3A1, C11orf86, C11orf96, C1orf116, C4orf51, C5AR1, C5orf52, CACNB4, CAGE1, CALHM3, CCDC66, CCT6B, CD86, CDC42, CDKN2B, CDRT15L2, CDYL2, CELA3A, CELA3B, CHST11, CIMAP1C, CLIC2, COL20A1, CPO, CSF1R, CSGALNACT1, CYTH4, DEFB103B, DENND2C, DHRS9, DKK1, DNAJC12, DPRX, DST, DZIP1L, EFHB, EFNB2, EGFR, EGR2, EGR3, EGR4, EIF5, EMP1, ENTPD3, ENTREP2, ETS1, FAM25A, FBXW10, FCAMR, FGA, FGF1, FLG, FMR1NB, FOSB, FOSL1, FOXA1, FOXL1, FSIP2, FTO, GALNT8, GARIN1B, GIGYF2, GJA3, GJB3, GJB7, GOLGA7B, GPR17, GPR179, GRIK3, GTF2IRD2, HMBOX1, IFT74, IGFL4, IL13RA2, IL1RN, INHBA, INMT, IQCF1, IQCF5, IQCJ-SCHIP1, IRAG1, ITGA2, JAKMIP2, JPH4, KCNF1, KCNIP1, KRT32, KRT34, KRT37, KRT6A, KRT6B, KRT6C, KRT79, KRTAP4-1, LAMA2, LAMA3, LETM2, LOXL2, LRRC2, MAGEB2, MAGEB6, MMP1, MMP10, MMP25, MPO, MUC17, MYADM, MYPN, NEB, NEK1, NEK10, NFATC1, NR4A3, NTSR1, OASL, OR52E8, OR52I2, PCDHA11, PCDHA3, PHEX, PIK3R5, PLA2G4A, PLAU, PLK2, PLXNA2, PMEPA1, PMP22, PPAN-P2RY11, PPP1R1A, PPP6R1, PRDM1, PROM2, RAB7B, RALYL, RAP1GAP, RAPH1, RBPMS2, REP15, RNF150, RPA4, RPL39L, RSAD2, RYR1, S100A3, S100B, SCEL, SERPINB8, SERPIND1, SFRP1, SGMS2, SH2D1B, SHC4, SLAMF7, SLC10A1, SLC8A1, SLCO1B1, SPANXN5, SPDYA, SPEN, SPOCK1, SPON1, SPRR1A, SYNE1, SYT12, SZT2, TEF, TEX12, TLR4, TM4SF4, TMEM217, TNNT2, TRIM36, TSPAN4, TUBB6, UQCRB, VGLL3, VPS18, VWF, WDR33, WFDC10B, WFDC11, WNT2B, XKRX, ZBP1, ZCCHC13, ZEB1, ZNF469, ZNF483, ZNF620, ZNF674, ZXDA
